Gene lists read by software from the paper's tables and supplementary files (Rummagene). Names were converted to human gene symbols, whatever the organism studied; row order is not kept.

Genes (5): CASP5, CASP2, E2F1, TRAF6, VEGFA
Column: ijms-11-03087.nxml--Gene
Caption: the Jurkat cells, among which 54 genes were up-regulated and 10 genes were down-regulated (**Table 2**)  List of the apoptosis related genes that were significantly altered by FTY720 treatment in Jurkat cells. Total RNA from Jurkat cells treated with 10 μM FTY720 for 6 h was extracted for microarray analysis. Representative genes were significantly up-regulated (3-fold change) and down-regulated (2-fold change) by FTY720 in Jurkat cells (out of 64 significantly regulated genes by FTY720 in Jurkat cells in microarray analysis)Pro-apoptosis genesMOAP1VEGFTRAF6CASP2E2F1CASP5Mdm4BAXBNIP3LLTATUCANAnti-apoptosis genesIGF2JUN (AP-1)BIRC1FKSG2BCL2RAD23B

Genes (14): BAX, CASP5, BCL2, BNIP3L, VEGFA, E2F1, IGF2, CASP2, LTA, CARD8, RAD23B, MOAP1, TRAF6, NAIP
Column: ijms-11-03087.nxml--Gene_symbol

Paper: PMC2956082
